Paper: PMC8795687 (part 1 of 7)
Source: Rummagene, which extracts columns of genes from supplementary tables. Genes are given as human symbols even where the study used another organism, and not in the table's order.

Column: Table5.XLSX-MSigDB_Hallmark-Unnamed_2
Caption: Click here for additional data file
Genes (48): ALAS2, FDPS, MX1, SOCS2, VCAN, PGK1, JUNB, ACTN1, TGFBR1, CDKN1A, PAX6, ACTA1, F2, ACAA1, ANGPTL4, ATF4, PCNA, NXF1, ABCD3, IL4R, ARCN1, CYP1A1, GREB1, KLK3, CDH16, PDHA2, POLR2H, MAPK8, PTPRC, FADS1, C2, CASP3, FABP4, SHH, GSR, JAG1, NDUFS3, STAT1, SCP2, B4GALT1, COL3A1, TJP1, SLC19A1, CXCL10, TFF1, AURKA, ARHGEF2, MYC

Column: Table5.XLSX-MSigDB_Hallmark-Unnamed_3
Caption: Click here for additional data file
Genes (49): PSMD8, IL12B, CXCL2, C1S, ALDOA, COL5A2, PROC, TMED10, NEUROD1, RHCG, MRTO4, CCL2, NFIB, PDK1, CLASP1, TSSK2, CLDN7, CA12, POSTN, SPTBN2, DDIT4, IL6ST, CTNNB1, FAH, UQCRB, PRDX2, CCNA2, KLK2, ISG15, CYP51A1, SLC6A8, TNNI2, SMAD7, CISH, PIK3R3, POLR2A, ITGA2, HERPUD1, NHERF1, BTG2, PPOX, ACAA2, PTCH1, ABCD3, NOTCH3, BRCA2, ACOT8, ADIPOQ, CASP9

Column: Table5.XLSX-MSigDB_Hallmark-Unnamed_4
Caption: Click here for additional data file
Genes (49): NHERF1, PPARG, PSMD7, OAS1, SLC27A2, NRCAM, POLR2G, FGFR3, FSTL1, FECH, CALR, NOTCH2, TOP2A, IFIT1, ACSL3, MAL, TGFB1, C1S, ENO1, SPRY2, KIF11, CFB, TXNRD1, BAK1, CCL5, JAG2, DCXR, ACADL, GRB2, COPB2, ATF3, STAT1, COL5A1, TGFBR3, ACOX1, PARN, TPD52L1, DFFA, TMEM97, IDI1, ACTN3, GBE1, MDM2, TNP1, PIM1, NDUFS2, CCP110, ISL1, MYL1

Column: Table5.XLSX-MSigDB_Hallmark-Unnamed_5
Caption: Click here for additional data file
Genes (50): IL12A, SET, NFKBIA, HMBS, NOS1, SMURF2, C1R, HK2, RAB14, TPI1, EXOSC4, FBN1, MMP14, NRP1, FPR1, IL1R1, SOD1, CCNG1, CLDN19, PRSS23, NKX2-2, CENPE, ACADM, NFKBIB, LIPE, CYP1A2, LRPAP1, HSD3B7, CDC5L, LYPD3, SDHA, POLR2E, TFPI, NOTCH1, RRP9, TNNC1, MYB, FDFT1, ACSL1, HBEGF, MX1, KIF23, ZPBP, IL2RA, PFKL, PIAS1, CASP7, CCNB2, APH1A, IFIT3

Column: Table5.XLSX-MSigDB_Hallmark-Unnamed_6
Caption: Click here for additional data file
Genes (50): SMURF1, CD3E, GYPB, IFI44, CKS2, ALDOA, SNRPA1, GSTA3, SERPINE1, MAP2K6, PDE6B, CSF2RB, DLG1, STC1, PKHD1, CFLAR, HSPA2, PGK1, TNNC2, ALS2, DHCR7, RBP4, DLL1, POLR2J, GCLC, IFIT3, UQCRC1, PFKP, COL1A1, FAS, SCG2, PES1, HES1, DPEP3, ATP7A, ECH1, PCSK1, CAMKK2, CA12, MMP16, CENPA, HSP90B1, HSD17B4, TNFRSF4, ANXA9, ACOT8, TNFAIP3, F10, CCL20, DGAT1

Column: Table5.XLSX-MSigDB_Hallmark-Unnamed_7
Caption: Click here for additional data file
Genes (48): BIRC5, AXIN2, PTGS2, MAPK9, ECI2, FN1, TOB1, MMP14, NDUFA9, DCLRE1B, TJP1, LPL, ABCC1, POLR2F, COPB1, IL1A, CYP2J2, AKR1D1, IGFBP4, SOCS1, RAN, ENO2, BIRC3, CCND1, SIDT1, XBP1, ACOX1, ERO1A, POLR2H, ARF6, BMPR2, TFB2M, SOCS3, IFI35, CD3D, NKX3-1, MYH3, SQLE, HSD11B1, ADAM2, PDZK1, ATP6V0A4, NKX6-1, CAT, PLG, AMOT, ALAD, SLC7A5

Column: Table5.XLSX-MSigDB_Hallmark-Unnamed_8
Caption: Click here for additional data file
Genes (49): NTF3, SERPING1, CDC20, ABCD2, RHD, PMAIP1, MYL11, FZD1, SRSF2, CTSC, IRF7, UNC5C, HMGCS1, TNFRSF9, EXOSC9, SKIL, COL6A3, PSEN2, DNMT1, ACTL7B, EHHADH, EXOSC5, GADD45A, ALAS1, ALDOB, GPX4, PGM1, C1R, SYBU, CPT2, POLR2C, CXCL8, CXCL1, STAT3, CYP27A1, LAMP2, ETV4, MAP2K5, CRYBG1, COL17A1, ACSL1, VEGFA, CD28, AKT1, TMPRSS2, NDUFS4, ANXA9, MYO9B, SLC2A2

Column: Table5.XLSX-MSigDB_Hallmark-Unnamed_9
Caption: Click here for additional data file
Genes (49): CTSL, NECTIN1, NSDHL, NDRG1, ALDH3A2, HSPA5, RSAD2, MAPK1, IPO4, G3BP1, PHLDA3, AGGF1, SHROOM2, GYPA, CD36, EGFR, POLR2K, SCN10A, PEX1, FZD1, LYN, SERPINE1, ADGRG1, GLRX, NPY1R, SEC11A, GSTK1, MYH9, OSMR, APPBP2, PF4, ADH1C, CASP8, PLK1, MPO, PSEN2, VEGFA, CELSR2, IER3, NDUFS1, GAPDHS, ACSL3, XBP1, TUBA4A, SKI, CCL7, IFIT2, TNNT3, DONSON

Column: Table5.XLSX-MSigDB_Hallmark-Unnamed_10
Caption: Click here for additional data file
Genes (50): FZD7, TTK, STARD7, CENPN, TNNT2, PLCG1, HSD17B4, GPAM, TUBA3C, IFI44L, THBD, TJP3, F5, IL2RG, DUSP6, RRAGD, LSS, ACVR1, TAP1, SLC1A5, SRPX, SERPING1, UGDH, C4BPB, PLCB4, TAS2R4, HEY1, TUBGCP3, ATF3, DCX, NDUFAF4, CLDN9, MIX23, PDZK1, CD83, SELENBP1, GTF2H3, IGF2R, COL1A2, JUN, HCLS1, CCL22, MXI1, PRDX1, NDUFA2, EED, NOTCH4, OAS2, HK2, CYP8B1

Column: Table5.XLSX-MSigDB_Hallmark-Unnamed_11
Caption: Click here for additional data file
Genes (50): PMEPA1, CDKN2B, NOC4L, TRIB3, SCG5, ALDOC, PKM, NRIP1, PRC1, CPT2, NDUFS8, CDH3, CCL20, ADIPOR2, MDGA1, BLVRB, POLR2D, BCL2L11, C2, COPE, IL18, HK2, BMPR1B, COL4A1, EXOSC1, TAP1, NPM1, LDHC, CCNE1, IFNGR1, CKAP5, DTX1, FGFR1, CXCL11, ASL, DTNB, MET, PRDX6, MLYCD, SPCS1, PNPLA8, LEF1, MMP13, GINS1, IFITM1, MVD, M6PR, PGR, CASQ2, GLI1

Column: Table5.XLSX-MSigDB_Hallmark-Unnamed_12
Caption: Click here for additional data file
Genes (50): ETV5, TMEM8B, COL4A2, CRTAM, EXOSC5, CCR7, GCLM, PPT1, MLPH, CTNND1, MCL1, CYP4A11, MAF, TYK2, TFRC, LDLR, EPHX1, RACGAP1, IRS1, GINS4, FOXA2, EIF2AK2, THY1, ACTC1, IFI27, DLL1, NCOR2, DDX25, NDC80, GYPE, RET, F7, HTR1D, ACAA2, TNFRSF21, ERCC3, BUB3, MYC, AXIN1, HK2, GPI, NQO1, GSK3B, PHLDA1, SDHB, F12, PEX11A, CXCL3, PHYH, SFN

Column: Table5.XLSX-MSigDB_Hallmark-Unnamed_13
Caption: Click here for additional data file
Genes (50): DDIT3, ZMAT3, NNT, NKD1, THY1, MAST3, FADS1, PREX1, RSAD2, CDH1, CCND2, GRPEL1, CTSS, FZD5, ITGB2, EIF3D, MAP2K3, HSPB8, GYPC, IL13RA1, EDN1, IL2RB, RETSAT, VCAN, GCK, H2AZ1, AP3S1, LDHA, TM7SF2, PRM2, IRF9, DDB2, MYOM1, DECR1, TXN, SLC27A5, ASNS, SRM, SLIT1, IL1B, PTPRM, SERPINE1, MYB, CFI, IFNG, ETFB, MAFF, ALAS1, MXI1, KIF11

Column: Table5.XLSX-MSigDB_Hallmark-Unnamed_14
Caption: Click here for additional data file
Genes (50): MYL4, PA2G4, OASL, SOD2, CD3G, COL5A2, CD40, MAML2, EXT1, PCSK9, MMP2, MX2, ZBTB10, POLR1C, GSTM4, CYP7B1, NFKB2, TCP11, ARHGEF3, XPO1, ACOX1, ATP5PO, WNT5B, TMEM97, ICAM1, BET1, ARFGAP1, SLC2A1, MAFB, ALDOC, CDK6, AKT3, ECH1, TPBG, EGR3, DDB2, SPTAN1, LGMN, AKT2, SLC27A2, CDKN1A, IGFBP3, LIMA1, CTLA4, EPB42, SLC6A3, JUNB, TLR2, NUSAP1, LIG1

Column: Table5.XLSX-MSigDB_Hallmark-Unnamed_15
Caption: Click here for additional data file
Genes (50): DIABLO, P4HA1, ATP5MC3, C3, NFIL3, GNL3, PIAS2, VCL, INS, CXCL9, CD86, PPBP, NUMA1, EGR3, EBP, HEY2, ACADM, ECI1, KRT19, EIF2AK2, FEN1, IFNGR2, SMAD1, TGFBI, CKS2, WFS1, ITGAV, PRDX4, NOTCH1, MYBPH, CYP2C18, CLDN8, TNFAIP2, EI24, CUL1, SIPA1L1, CYP27A1, FBL, SLC4A1, EPHB4, IRF1, XPC, SLC25A10, HMGCR, CLCN3, IFRD1, RAC1, PEX13, MAD2L1, PLG

Column: Table5.XLSX-MSigDB_Hallmark-Unnamed_16
Caption: Click here for additional data file
Genes (50): ARL3, OAS3, NDUFS7, F9, ADM, KIF2C, IL10, SPCS3, SPARC, JAG1, SMAD6, G0S2, SPTBN1, ELOVL5, ARRB2, MYH7, NOLC1, SELENOS, CD83, PEX26, MCM2, TGM1, PLOD2, PERP, SERPINA5, C1QA, NR1D2, AP2S1, PAPOLB, GUSB, IFIT2, EIF4A1, RIPK1, NRP2, LRIG1, HADH, IL6, PSENEN, BAX, PDX1, SHROOM2, HBEGF, IL10RB, RHCE, SRPRB, PEX14, DCBLD2, PTS, PCNA, SCD

Column: Table5.XLSX-MSigDB_Hallmark-Unnamed_17
Caption: Click here for additional data file
Genes (50): AKT1S1, PCDHB1, KDM4B, IL1B, PMVK, WNT5A, DDIT4, POLR2I, OAZ3, TNFSF10, JUNB, ATP5F1A, CANX, KCNJ8, FABP1, OLFM1, CYB5A, MAML1, KLF6, MCM4, DNAJB9, CTSO, MYH8, KIF2C, P4HA2, LUM, CASP1, GABRA3, IL6, AGXT, PDLIM1, BIK, WDR43, RHAG, ATRN, UBE2N, TUBA4A, IKZF2, CXCL10, MKI67, ABCC8, CLTC, INSIG1, TLE3, SCP2, GHRL, NECTIN3, PPP1R15A, PFKFB1, IDH1

Column: Table5.XLSX-MSigDB_Hallmark-Unnamed_18
Caption: Click here for additional data file
Genes (50): PSAT1, BIRC3, MVK, PEX7, PGAM1, THRB, LYN, AURKB, NAP1L1, CUL1, GZMA, MCM5, RABEPK, APP, ATF3, TSPYL2, ACTR2, IRF9, LAMC1, HSD3B7, TAL1, SORBS1, FABP2, KIF5B, NDUFV1, TAP1, IL1A, TXNRD2, PGR, IAPP, SUPT4H1, IL1R2, CTSV, ACOX2, ENO1, ANXA2, TMPRSS6, TLR2, PHF7, NPY1R, IRF8, AP2M1, IL10, TLE1, BCL10, NECTIN2, ACTN2, NGLY1, KAT2A, TGIF1

Column: Table5.XLSX-MSigDB_Hallmark-Unnamed_19
Caption: Click here for additional data file
Genes (50): PYGB, MMP9, MARCHF8, SP110, CLDN14, GNAI1, RHOBTB3, NFYA, PLAUR, WNT2, HADH, LPL, UBE2J1, LOX, ADD3, YPEL1, BIRC3, DGAT1, TNFRSF18, SRP9, CD4, PFKP, IL1R1, RER1, TNNI1, JAG1, CORO1A, POLD3, ACADS, L1CAM, FURIN, CXCL10, ODF1, GNPAT, SCNN1A, TPX2, GAS1, TTK, ADAM9, BAX, MCM7, EPHX1, BID, IL3RA, CROT, LAMTOR5, CBX3, NOP16, COX5B, PRKAR2A

Column: Table5.XLSX-MSigDB_Hallmark-Unnamed_20
Caption: Click here for additional data file
Genes (49): ABCD2, DDX60, PROZ, CDKN1B, SMC4, ZFP36, LDHA, LCK, XBP1, FLOT2, CRYAB, LCAT, IFI44, CALM3, FASTKD4, ELK4, G6PD, DHRS3, ACRBP, FGF9, SC5D, APC, POLR3GL, HIBCH, DTX4, CD69, RYR2, TPD52L1, UQCRH, PTPRC, UCK1, NEUROG3, WNT6, SESN1, LAMC2, COL3A1, KIF1B, CCT3, MELK, CYP39A1, IFNAR1, SMAD3, AK4, PLG, ATF3, CALR, CDKN1A, SPTB, YWHAB

Column: Table5.XLSX-MSigDB_Hallmark-Unnamed_21
Caption: Click here for additional data file
Genes (49): BST2, NKX6-1, FAM162A, ATXN1, ELOVL2, GADD45A, DDX18, KHSRP, BUB1, SLC25A17, POLR3C, ARF1, CEP250, SGCG, ABCA3, GDNF, YBX2, HRAS, ECM1, SAP30, DCBLD2, HMGCL, PTCH1, FADS2, C1QC, THY1, TNFRSF1A, SLC35D1, NCK1, MSRA, ABCC4, PLAUR, NDUFA1, ICAM1, CCN2, UBE2L6, C1QBP, P4HA1, CASP3, FDXR, SCP2, MMP1, FKBP1A, UROD, SPP1, MMS22L, AREG, FOXO1, MTHFD2

Column: Table5.XLSX-MSigDB_Hallmark-Unnamed_22
Caption: Click here for additional data file
Genes (50): INHBA, PEX2, ATP5F1C, C2, DECR1, CYP7A1, MBP, IL17RB, DNAJC3, ELOVL5, NCOR2, TIMP1, PPARD, HSD17B11, JUN, DDIT3, NF1, ADAM19, CAP2, AKT3, MYD88, GSS, GTF2B, FADS2, PIDD1, PAFAH1B1, NRP1, USP18, XAF1, U2AF1, VASP, CAMK1D, PDK1, CFB, MAP3K7, RASGRP1, HMGCR, PMM2, HBQ1, TAGLN, CENPF, RET, CSNK2A2, HRC, OCRL, NAA38, NIP7, AKAP7, PFKFB3, CCRL2

Column: Table5.XLSX-MSigDB_Hallmark-Unnamed_23
Caption: Click here for additional data file
Genes (50): COL7A1, PRDM2, ATP8B1, RASA1, EXOSC2, FMO3, DPP4, SAT1, NASP, POLR1D, PSMB8, OLR1, TPBG, EGR3, CDC42EP2, CDKN2C, GCG, HLA-A, AQP9, VLDLR, FAM162A, HSD17B7, CDKN1B, ACVR1B, HACL1, TMBIM6, ITGB1, SRXN1, ACAA1, KAT2A, RACGAP1, UBE2L3, AMBN, TNNT1, DCAF11, SP110, ICA1, ATP5F1B, DKK4, ALDH1A3, BMP1, PIKFYVE, NAA11, IDH1, SLC2A3, BMPR1A, VEGFA, NRIP1, TFPI, WDR74

Column: Table5.XLSX-MSigDB_Hallmark-Unnamed_24
Caption: Click here for additional data file
Genes (50): NCBP2, AZGP1, WARS1, BYSL, KIF3B, NOP14, CSF3R, DPP4, TULP2, ITGB2, LFNG, IFIH1, KLK1, TFF1, SSBP1, ZYX, TNF, EFNA5, PIPOX, COX7B, SDC1, IL1B, IDH1, BNIP3L, MON2, NUDT21, FOS, NQO1, HAO2, ASS1, DES, TSPAN1, ETS2, ERMAP, OASL, CENPE, EREG, ME1, CDKN2A, ANXA13, TBK1, TALDO1, HEYL, LOXL2, HDAC2, VWF, HIPK2, CTNNB1, TOGARAM1, PDGFA

Column: Table5.XLSX-MSigDB_Hallmark-Unnamed_25
Caption: Click here for additional data file
Genes (50): SERPINA10, HLA-DQA1, ACTR3, ITGB3, PSMB8, SDC2, PTK2, SLC34A3, BST2, C3AR1, COL6A2, FGA, TFF3, TST, PEX6, AKR1C3, ADAD1, ATF6, TPI1, HIPK2, MGLL, EGLN3, PAX4, RTN1, KIF23, SKP1, MYOZ1, NUP205, HSD17B11, ARFGEF2, BATF3, CCDC88A, KLKB1, ADAM8, OXSR1, AEN, HSPD1, SDHD, SCD, ABHD2, DKK1, NELFE, MAPT, SREBF2, BCL2A1, GSN, SRSF1, TAP1, ACTN4, EIF2AK1

Column: Table5.XLSX-MSigDB_Hallmark-Unnamed_26
Caption: Click here for additional data file
Genes (50): CRMP1, CD1D, IFI44L, KLF10, FKBP4, SOD1, PCYT2, ORC6, SMAD3, TCP1, E2F5, SLPI, RYR1, PLK4, TMED2, SAT1, APP, CLDN4, PC, SYCP1, SYT13, CPOX, ALOX12B, PPP1R15A, GNA15, SCNN1A, REG1A, PPM1D, E2F1, CD59, TCF7, ITGAV, UBE2C, TNFSF10, CYCS, HYOU1, MCCC1, SLC22A1, BHLHE40, LGALS3BP, GLRX2, P4HA1, GTF2F1, ERO1A, CRAT, SLCO2A1, RBX1, KIF15, MLYCD, F11

Column: Table5.XLSX-MSigDB_Hallmark-Unnamed_27
Caption: Click here for additional data file
Genes (50): BIRC5, MCM2, CALCB, MPP1, PGLYRP1, MYD88, NDUFA6, THBD, ADAR, MCM6, THBS2, FOXO3, PTGER2, ACTR2, KDM3A, HMOX2, GSTM3, CSRP3, BMP2, SLC7A1, PCBD1, PEX11B, NAPG, PGM1, TCF7L2, RRP9, ZC3H12A, ERCC5, PRKG2, DDX4, DBI, ACSS2, CADM3, CXCL1, CD80, NOP2, PCNA, B4GALT7, GSTO1, ABAT, RAB27A, GNPAT, MYH9, SCGN, WNT1, CR2, SLC27A2, IFITM3, CASP6, CMKLR1

Column: Table5.XLSX-MSigDB_Hallmark-Unnamed_28
Caption: Click here for additional data file
Genes (50): ADAM12, HSD3B1, DENND5A, FBP2, LONP2, HNF1A, RETSAT, FES, MMP15, CNTROB, A2M, HSPB1, NOP56, ATF3, MCM3, FGGY, BTG1, SQSTM1, ARG1, ITGA3, DDX60, GLRX5, SEMA3B, SOD2, ARRB1, PLK4, VAV2, EIF3B, IDH1, MMP11, CCND3, HLA-DRA, FURIN, TMX1, FLNB, PTGER4, DHCR24, LIG1, ISG20, ITPR2, NUMB, GCNT1, VEGFA, PPAN, CCNG2, MLF1, NDUFAB1, COL16A1, REEP5, ENG

Column: Table5.XLSX-MSigDB_Hallmark-Unnamed_29
Caption: Click here for additional data file
Genes (50): CELSR1, ATP2A1, NNMT, XBP1, ITIH5, SLC2A1, LAP3, APC, ERCC1, SLC2A4, NF2, POLE, GBP2, IGFBP3, RUNX1, LFNG, TEKT2, TXNIP, LDHA, PTTG1, SPRR3, PFKP, IDH1, BCL2L13, ABCA2, LIF, PAM, ADH4, THY1, STXBP1, MMP11, SLC25A4, LGALS3BP, MMP10, S100A10, CDO1, GPER1, FASLG, NR4A2, ADAM17, NF1, S100A4, NOP56, SORD, COX8A, SQSTM1, PSMD14, CSF2RA, TSPAN5, CXXC1

Column: Table5.XLSX-MSigDB_Hallmark-Unnamed_30
Caption: Click here for additional data file
Genes (50): B4GALT1, SLC25A10, PRKCA, ERCC4, IGFBP1, PHTF2, EGR3, ETHE1, SPOCK2, HAO1, IL15RA, TMEM158, SLC19A2, SPR, CHPF, F8, TLR1, LLGL2, TSC1, CHGA, DVL2, RND3, CNTFR, FMO1, SCAMP1, TPM1, CKM, PPM1A, GYS1, ATP6V1B1, MSX1, SUCLG1, RPS6KA1, ACO2, PRIM2, FIS1, IRF1, IL2RB, IL1A, OSBP2, SNRPA, GBE1, GBP4, STK39, IL15, CELSR2, RCL1, SPATA6, CDK1, NDUFB4

Column: Table5.XLSX-MSigDB_Hallmark-Unnamed_31
Caption: Click here for additional data file
Genes (50): VTN, PTPN11, PPARD, XIAP, RAB31, ALDH9A1, VDR, CDC27, SERPINH1, F10, PEX16, PGK2, SVIL, POLD4, RTN4RL1, EDN1, ECH1, TPD52, ATP5MC1, GPX3, GAPDH, NPM1, IRF8, CNOT4, SH3GL2, PLPP3, NEXN, PWP1, TNFAIP3, CDKN2B, LGMN, DTX2, NAMPT, AGR2, IER3, B3GAT3, RELB, HLA-G, PEX6, GADD45B, VNN1, RAD51AP1, CD44, KIF4A, IRF9, PLSCR1, CDH2, ACHE, ME1, ANK1

Column: Table5.XLSX-MSigDB_Hallmark-Unnamed_32
Caption: Click here for additional data file
Genes (49): APEX1, SCAF4, CYC1, TRAF1, UPK3B, AIMP2, KRT19, NELFB, NCOA6, BHLHE40, FAS, NUPR1, ST3GAL6, CNTRL, CHST12, DCP2, ABCD1, CDH1, MYBL1, TP53, NFE2, CTSB, PCSK2, MAPKAP1, MMP2, PML, PRDM1, PDGFC, ESPL1, RAB2A, OPRK1, CBS, PSMB9, SHOX2, HSPA2, RFC2, NCSTN, HPN, HLA-DMB, POR, NR3C1, PHYH, EHHADH, IDI1, ABCB4, CDH6, TIMP1, MYOM2, NRP1

Column: Table5.XLSX-MSigDB_Hallmark-Unnamed_33
Caption: Click here for additional data file
Genes (50): RPA2, SOD1, MAD2L1, RRP12, PLCB1, PDIA6, PML, NCOA3, BTG2, IL7, RFC2, GUSB, NDRG2, CTSB, ANGPTL4, CDK5R1, ADAM15, COG2, IL18, ACRV1, APOH, SULF2, COL11A1, HS2ST1, CCN5, SERPINA1, NOTCH1, FBXW11, ITGB8, ACSL1, HERC6, OLFM1, PSMG1, GAMT, ID1, PIM3, AHSP, MYL6B, INSM1, GALNT3, ALDH9A1, B2M, TUBGCP5, HAX1, MREG, TXNL4A, CDKN2D, YTHDC1, HDAC5, NDUFB6

Column: Table5.XLSX-MSigDB_Hallmark-Unnamed_34
Caption: Click here for additional data file
Genes (49): JUN, ATP6V0D1, EEIG1, VLDLR, IGFBP6, VAMP3, KIF4A, IFIH1, UPB1, CD79B, IGFBP2, HADHB, PPRC1, LEFTY2, SAMD9, MLYCD, RAF1, RPA3, MGST1, PTK2, PRODH, BLVRB, PTAFR, CLPB, CCND2, THBS1, PRG2, YWHAG, RRAD, ATP5F1E, BAK1, MAP7, SST, ADAM10, DUSP1, PSPH, HNRNPR, PPARG, CTSO, SPTA1, MPI, FASN, IL4, ABCB1, TPM2, MBL2, NEK2, ELL, ETS1

Column: Table5.XLSX-MSigDB_Hallmark-Unnamed_35
Caption: Click here for additional data file
Genes (49): ELP4, ECHS1, PSMB2, ISOC1, ABCC1, ADGRL2, TCOF1, KIF22, BRCA1, HADH, EBI3, TNF, CAMK4, COX5A, ADM, ECH1, CRISP2, RYR1, DCXR, MMP9, MAP2K3, CMPK2, JAG2, FLNB, MYL2, FRAT1, TAF10, SERPINE1, LGALS3, CD40LG, SUV39H1, OPHN1, UBE2L6, NAMPT, CDKN1C, PREB, MAPRE1, LYN, PRF1, ABCG8, GNPDA1, MSMB, F13B, DNAJB9, AHR, MAP3K8, FAP, NDUFAB1, ERGIC3

Column: Table5.XLSX-MSigDB_Hallmark-Unnamed_36
Caption: Click here for additional data file
Genes (49): CSNK1E, MCM5, CDKN1A, ATF5, GPD2, YWHAH, INHBE, LAMB3, DLG1, HPRT1, CLTB, FTL, TNFRSF1B, CD247, TRIM33, BNIP3L, UQCRC2, TMPO, IFITM3, SRPRB, BGN, FGD6, ETS2, HMMR, LUM, PDCD4, LDB1, LOX, RRM2B, GPR19, NINJ1, ZC2HC1C, CKMT2, STC2, FKBP5, WNT7A, AQP9, CBLB, TIMP1, GATA3, PLAUR, PTGES, ACADS, IFI27, RPTOR, DAP, SEC31A, DOP1A, AKR1A1

Column: Table5.XLSX-MSigDB_Hallmark-Unnamed_37
Caption: Click here for additional data file
Genes (49): CRLF2, BCL2L11, ATP2B4, EPHX2, MCM6, GCK, AFAP1L2, HERC3, CA2, PAK3, ANXA5, CFL1, SLC22A4, BIN1, GOSR2, COX6A1, DPYSL2, F3, IL2, HK2, AKAP4, RBPJ, RAB31, CXCL6, BRCA2, CALCR, NFKB1, PDK4, FOS, CTSV, PPFIA4, ISOC1, CLDN11, PDP1, CCND1, KPNA2, SUPT5H, BHLHE40, ADIG, SERPINH1, RETREG1, ADAR, VAMP4, IGFBP3, SLC29A3, ATOX1, UBE2T, NDRG1, RTP4

Column: Table5.XLSX-MSigDB_Hallmark-Unnamed_38
Caption: Click here for additional data file
Genes (47): MMP8, SIAH2, STK25, FSTL1, ATP5F1D, HLA-DMA, LHX2, ABCD1, INHBA, NME1, CDH4, MYH1, CBX3, TNFRSF1B, NIPBL, PLK1, TP53INP1, CDKN3, CLIC2, B3GAT1, FZD8, CCNA1, C4BPB, WDR90, PPFIA4, RPA3, PGM3, BCL2L1, SPP1, HSPA9, AHCY, BTG3, SDC4, ECHS1, SERP1, STAT2, IL2RG, G6PC2, EDN2, VPS4B, CDK4, IGFBP4, HSD17B10, LY6E, TJP1, S100A10, NR1H4

Column: Table5.XLSX-MSigDB_Hallmark-Unnamed_39
Caption: Click here for additional data file
Genes (47): EGLN2, GABARAPL1, CHPF2, TP53, PKLR, ETV1, POSTN, CDK1, TRAK2, COMT, PEX19, STAT1, SNAPC5, A2M, MAFF, CCT6B, CD14, NFYB, TRAF2, HOMER2, COX6C, QDPR, IRS1, FBXW7, EGR1, SAMD9L, ALDH1A1, HMGCL, ENO3, HSPA5, F2R, PEX14, ZNF185, OSM, NFKBIA, CHKA, SNRPD1, STAT2, CD160, PLEK, CDC25A, GPRC5C, PLK1, NAPA, RASA1, SLC20A1, DNAJC12

Column: Table5.XLSX-MSigDB_Hallmark-Unnamed_40
Caption: Click here for additional data file
Genes (47): ERCC2, SLC19A2, PHB1, NEK2, NPC1, MCM3, SKP2, NHP2, GNGT1, CXCL9, FLII, ELL2, SSRP1, MYC, GCLC, MMP10, CLEC4A, LMO2, TIAM1, EGLN3, IL6, PTPN1, DDIT4, ADIPOR2, LIF, SATB1, SORBS3, GP9, LY6E, ACADVL, AOX1, GNAS, MSX1, CS, PACRG, C5, TNFSF10, ACSL5, THY1, H2AX, GSTM2, PLK3, ATP5PF, EEF1B2, CDK9, IRF4, G6PD

Column: Table5.XLSX-MSigDB_Hallmark-Unnamed_41
Caption: Click here for additional data file
Genes (47): GSG1, TNFSF15, ALDH9A1, CCND2, ID3, PTPN2, SRP14, RASA2, LGMN, BNIP3L, TSPAN13, HEY2, KEL, SBNO2, IFITM2, DCTN1, ECH1, RFC3, CLDN8, SPP1, WASF1, SLC2A3, MASP2, MCM4, TIAM1, SLC1A4, NDUFB3, MDH2, STX7, TOP2A, HSD17B4, XPC, IL10RA, CDC25B, SLC22A12, ACAT2, PLAUR, UBE2N, HSD17B11, FXYD1, TNF, CFB, SRGN, UAP1, HSPD1, H2AX, ZC2HC1C

Column: Table5.XLSX-MSigDB_Hallmark-Unnamed_42
Caption: Click here for additional data file
Genes (46): SEC24D, PLK4, HELZ2, TNC, INHBA, DHCR24, KDM6B, BMPR2, DDAH2, AK1, IGFBP3, CAD, JUNB, CDK4, IFNGR2, AVPR1A, AMACR, PLA2G4A, RPA2, ADCY2, NR4A1, TPM3, CHST6, CASP4, EDAR, C3, SLC7A5, CXCL12, FHL2, SLC25A1, SEC22B, PNP, TSPAN7, NTNG1, TOP2A, FGG, MCM6, FZD2, SPMAP2, EVL, IDH3B, HEY1, IL1B, NOG, CA4, RANBP10

Column: Table5.XLSX-MSigDB_Hallmark-Unnamed_43
Caption: Click here for additional data file
Genes (46): DUSP2, OGDH, HDAC11, HGFAC, ELOA, ACADL, TRIM21, TLR3, CDKN1B, ITGBL1, MAP3K8, DMD, ADH1C, TNFRSF12A, SSR1, XBP1, CDC6, C8A, ADGRE1, RAB31, BCL2, NFKB1, CYP46A1, RPL18, PLSCR1, TRIM10, F2, GLS, HSPA4L, CLDN15, PGLS, SCUBE1, CSF1, VPS45, PTPA, ARID4B, NFIL3, KCNMB1, ELOVL5, LMAN1, CXCL11, TRIO, TFPI2, TRIAP1, BIRC5, BMPR1A

Column: Table5.XLSX-MSigDB_Hallmark-Unnamed_44
Caption: Click here for additional data file
Genes (45): PGAM2, IL12B, LPAR1, PMEPA1, ADH7, IL18R1, MYBBP1A, THBS3, TAF12, BAK1, USP18, ZAP70, NUDT19, LIF, SLA, PKP3, CCNF, FOS, NID2, F11, PGK1, CASP4, RHOB, VAV3, TENT5C, CDC34, CX3CL1, IGFBP3, IFNGR2, CLU, LSP1, NDUFB8, CREBBP, PEX13, TRIM21, STX16, TOB1, CCNB2, EDEM1, PMAIP1, TSPO2, PLAU, ARHGEF11, CST8, EMP1

Column: Table5.XLSX-MSigDB_Hallmark-Unnamed_45
Caption: Click here for additional data file
Genes (45): UTP20, CCND2, ID2, YKT6, NDUFA6, CD74, MCM5, ADAM9, DDX18, NECTIN4, CYP26A1, GRPEL1, EDC4, NELFCD, AREG, DCC, PRDX5, PTGS2, STAG3, KATNB1, CDADC1, ERRFI1, CSF1, PTS, RBPJ, SURF1, CYP26B1, CROCC, PRKCA, CHRNB1, DDX39A, ITGB5, INPP4B, PTX3, TNF, STX4, UROS, MYC, MMP14, RRM2, RHOB, IDH1, CHST1, PARP14, FGF6

Column: Table5.XLSX-MSigDB_Hallmark-Unnamed_46
Caption: Click here for additional data file
Genes (44): SPEG, CTPS1, FOSL1, PF4, COX6B1, PRMT3, EIF2AK3, CXCL6, PPP1CA, HMGB2, EPSTI1, CTSC, GPC1, APAF1, TAF13, RPS2, MGMT, RRP12, JAM3, MCCC2, GPX3, TRIB3, ECSIT, FKBP5, HSPA1L, MMP3, S100A1, PRC1, HK1, MAOA, HSPE1, LMNB1, PEX11A, OVOL2, SNX2, TRIM26, CRAT, XK, STK25, GSN, HHEX, KIF5C, CD40, KRT4

Column: Table5.XLSX-MSigDB_Hallmark-Unnamed_47
Caption: Click here for additional data file
Genes (44): SIAH2, SLC25A23, NDUFB5, ETFBKMT, PRKCE, FARSA, NR4A1, SPTBN1, BUB1B, PDGFA, E2F3, GLRX, PDGFRB, CITED2, GBE1, SNCA, SERPINA6, HSD17B6, HAO2, TRIB2, SELENOP, RALB, CDH11, TSKU, USP15, CAPN2, FHL1, VIM, CXCL13, LDHA, TNFRSF9, TAF6, C1S, GFUS, ACLY, PARP12, ANLN, TRAF2, MTHFD2, IDE, GSTM3, CXCL16, PDAP1, ARFGEF1

Column: Table5.XLSX-MSigDB_Hallmark-Unnamed_48
Caption: Click here for additional data file
Genes (42): NDUFS2, RUVBL2, ADCY9, ARF1, RIGI, DNAJB8, CAVIN2, EPHX2, KIF15, JAG1, LYN, LOXL1, INSL5, TNFRSF12A, LTBR, ISG20, RFC3, CAPG, ITGB4, COXFA4, TAF9, SRPRA, RXRA, MAP3K6, PLAT, NDRG1, ACTN3, CDK5RAP2, NMI, GNMT, TSPO, CLTA, SLC23A2, WWTR1, ABCB1, ALG1, MARK3, SDCCAG8, CR1, HSD17B7, SLC7A11, B2M

Column: Table5.XLSX-MSigDB_Hallmark-Unnamed_49
Caption: Click here for additional data file
Genes (44): RALGDS, ACTG1, FBLN5, NDUFB1, UBAC1, TMPRSS3, CHEK1, CLN5, LAS1L, BCL3, BSG, NOLC1, GTF2A2, GFPT1, EZH2, GP1BA, ST3GAL4, DUSP6, MCEE, PRNP, PEX5, GALK1, LTBP1, ACVR2A, BCAR3, CCL4, FN1, IL13RA2, PCP4, SCARB1, RNF31, IL15, PRDX5, CCND2, BLVRB, RNPS1, TCAP, KRT19, SSR1, FAS, MKNK1, SMC3, RASA1, RASGRP1

Column: Table5.XLSX-MSigDB_Hallmark-Unnamed_50
Caption: Click here for additional data file
Genes (43): LDLR, HACL1, ERN1, VPS37D, PEMT, PUS1, CFHR2, BCL10, NLRC5, CTSH, CAMK4, TUBGCP2, SERPINA3, MYLK, COX4I1, ACAT2, IL17RA, XIAP, COL12A1, SELENOW, AKT2, GLA, CDK1, JAG1, LTB, HLA-C, ITGAV, CHEK1, UBE2S, CA1, PRPS1, SERPINB2, IPCEF1, EIF2S1, KMT2D, M6PR, SERPINB5, WSB1, PENK, GCH1, THBS1, MUC1, PXMP2

Column: Table5.XLSX-MSigDB_Hallmark-Unnamed_51
Caption: Click here for additional data file
Genes (43): MAOA, GOT1, CHCHD10, IRF1, FNTA, PTEN, COX7C, LPIN1, ELN, BBOX1, FKBP14, SGMS1, CASP1, MYL3, PYGM, ABCG4, NMI, OLR1, HSPE1, CCL2, SMC4, CXCL10, WFS1, CA2, KAZN, B4GALT1, ESPL1, RBPMS, NR1I2, IRF4, AUH, BDKRB1, RANBP1, NME1, LGMN, TMEM8B, DGKA, IFNGR1, NSD2, ALDH1A2, TIMP1, GPD2, SQSTM1

Column: Table5.XLSX-MSigDB_Hallmark-Unnamed_52
Caption: Click here for additional data file
Genes (43): HPGD, CCR5, CDH11, IDO1, SPARC, ZC3H14, USO1, LAMA3, MAK, CFH, FADS2, MKI67, MAP1S, RCAN1, SLC27A2, TSPO, RXRB, SLC29A2, UQCRFS1, NR0B2, HRH1, FBXO6, STC1, CYFIP2, MAPT, CST7, CACNA1A, BSG, PDK1, TRIM14, RNMT, HMGB3, AK2, MDH1, PYGM, HDAC1, IL9R, MCM5, ARHGDIA, ZBTB17, CTNNB1, KYNU, MYH7

Column: Table5.XLSX-MSigDB_Hallmark-Unnamed_53
Caption: Click here for additional data file
Genes (43): DCTPP1, FKBP4, COMP, RGN, UBE2D3, CD40LG, FH, F3, COIL, PDLIM3, DHPS, RSU1, SLC35A3, FOXO3, TFRC, CNBP, ALDH1A3, KLF4, TSG101, LDB3, ALDH9A1, CDC20, TDRD7, PSMB10, IRF1, GRK2, SPDEF, SDHC, GPX8, DBF4, DUSP2, IARS1, WIPI1, ZNF292, ARHGAP27, RGS4, STAM2, ERCC2, FN1, APOE, WLS, BRDT, PSMC2

Column: Table5.XLSX-MSigDB_Hallmark-Unnamed_54
Caption: Click here for additional data file
Genes (43): UBE2E1, DHX58, TACC3, SERPINE1, KLF1, HLA-DOA, RBBP8, ATP6V1F, CXCL11, BTG1, HMGCS2, PHKG2, MSH2, TLR7, CXCL12, DNM1L, COL5A2, CD36, COX6A2, FGF17, PLK1, UQCR10, DOCK4, PPIF, SUPV3L1, BST2, APOA1, HSPB1, SPOCK1, LTBP2, PRDX1, TNFRSF12A, ICAM1, YIF1A, EHD1, PNRC1, IP6K2, PTGFR, GSR, AMMECR1, GALK1, C8B, POLE4

Column: Table5.XLSX-MSigDB_Hallmark-Unnamed_55
Caption: Click here for additional data file
Genes (42): SORD, VPS37B, PLIN2, KIF2C, CDKN1C, MCM2, KCNN1, CLDN18, MYC, PTPN21, ALAD, TANK, ITGB7, STAT2, ANTXR2, ADD1, GLMN, DDIT3, FABP3, TMPRSS3, LMAN1, GJB3, EGFR, ADA, PARP9, CDC27, CA2, BMP1, KRT8, SAC3D1, COX7A2, DHRS3, SLC6A12, LAMP2, PTGIR, SERP1, IKZF4, OPTN, IER2, RHOA, SATB1, CCL2

Column: Table5.XLSX-MSigDB_Hallmark-Unnamed_56
Caption: Click here for additional data file
Genes (41): REL, RARA, GUCY1A1, HMOX1, CD55, SELENOP, PRLR, TRIB3, TIMP2, SAMHD1, KAT2B, DIO1, MAL2, IL6, GBP4, HLA-F, IMP4, MYL7, RPL39L, NT5C3A, GSTK1, GCH1, LIFR, IRAK4, CDKN2C, DKC1, PSMB9, YIPF6, IL32, C9, GTF2F1, CSRP2, AP3S1, TNFSF9, GPD1, INCENP, SUCLG1, PRKAR2B, PNPT1, DLGAP5, ANGPTL4

Column: Table5.XLSX-MSigDB_Hallmark-Unnamed_57
Caption: Click here for additional data file
Genes (41): CALCRL, ARFIP1, NFIL3, SLC25A4, SLC2A5, KLK8, CFLAR, HERC6, GRWD1, CSF2, LEPR, IL17RB, TSC1, ACO2, ABCG4, NDUFS6, RGS16, TRIM25, DHRS7, APOBEC3G, PLPP1, VLDLR, BTG2, SLC1A4, CREG1, ITGB5, RFC4, CD9, CITED2, GJA1, CDKN1B, AURKB, SNAPC4, TIAM1, EIF4EBP1, HLA-E, ARHGAP5, IFI44L, NARF, PROS1, LAMA3

Column: Table5.XLSX-MSigDB_Hallmark-Unnamed_58
Caption: Click here for additional data file
Genes (42): PAPSS2, LAMC2, CD2, BCKDHB, CBFA2T3, CHRNA1, CBR1, GCLM, FOS, CDC25A, EIF4A1, PPARG, RIPK2, CBL, TIMP3, CLU, ALDH8A1, GSN, HMGCS1, STEAP4, PROP1, SPP1, APOM, FCN1, PCSK4, TIMP1, FANCC, CSF3, NDUFA7, JMJD6, PRDX1, PLOD2, PRKAB1, CDK2, ANP32E, UNG, DUT, FAH, PSME1, APOD, CMPK2, AAAS

Column: Table5.XLSX-MSigDB_Hallmark-Unnamed_59
Caption: Click here for additional data file
Genes (41): TOR1AIP2, TFF3, WARS1, IDI1, IL13, ALDH2, NR3C2, GLDC, AURKA, FH, F2RL2, POLR1H, LGALS7, EXT1, FBXO7, GZMK, GOT1, ACLY, SAMD9L, EIF2S1, SFN, QSOX1, LEF1, GPR132, NFKBIE, NRAP, MPHOSPH10, STOM, SSPN, BMP2, PSMA4, GRHPR, CD9, NET1, GUCY1A1, PLAAT3, NASP, TSPAN8, DMAC2L, CCL5, TRIP13

Column: Table5.XLSX-MSigDB_Hallmark-Unnamed_60
Caption: Click here for additional data file
Genes (41): ABCA6, MLLT10, RFC4, ME2, COL3A1, NDUFV2, SERPINE1, SRP19, CMKLR1, H2AX, SOCS1, FAS, IL4R, HRAS, TGFBRAP1, IFNGR1, TIMP3, HSD11B1, H1-0, CTNNA1, STAG1, STX5, SLC29A2, LRPPRC, CXCL3, RPS3, TPI1, TATDN2, NR4A3, SLC7A5, BMPR1B, F3, UGCG, PDGFB, EPSTI1, RTP4, ACOT2, PRKCB, CD9, CASP1, DST

Column: Table5.XLSX-MSigDB_Hallmark-Unnamed_61
Caption: Click here for additional data file
Genes (41): PDK3, ITPA, GINS2, GPX1, TGFB1, HMMR, NLRP3, FASLG, PTPN2, CCND1, SPAG4, OXA1L, KCNH1, NFKBIZ, RETSAT, UBA7, GNA14, SERPINA5, XPOT, CCND3, ELOVL6, CFH, SLC35B1, NOS1, HEBP1, SNRPG, PLK2, VCAM1, PDK2, STARD4, MVP, TMEM176B, SCRN1, NAT1, SLC5A6, CD99, CLU, PHLDA1, AMPH, G0S2, RABGAP1
